Paper: PMC2821158
Gene lists read by software from the paper's tables and supplementary files (Rummagene). Names were converted to human gene symbols, whatever the organism studied; row order is not kept.

Column: v1.xml-Table_6-Gene_Name
Genes (6): MT1X MT1F MT1E MT1G GAPDH MT1A
